Gene lists read by software from the paper's tables and supplementary files (Rummagene). Names were converted to human gene symbols, whatever the organism studied; row order is not kept.

Genes (28): CAV1, CD44, CNTN1, CSNK1D, DKK1, DLL3, DTX2, FLOT1, HES7, ITGA5, ITGB2, ITGB4, ITGB5, MMP7, MMP9, MUC1, MYL12A, NCSTN, PIK3R1, PLAUR, PLPP3, PSEN2, RHOB, RND3, SNAI2, SOX9, VIM, WNT5A
Column: v1.xml-Table_1-Symbol

Paper: PMC3865809
